Gene lists read by software from the paper's tables and supplementary files (Rummagene). Names were converted to human gene symbols, whatever the organism studied; row order is not kept.

Genes (481): AARS1, AARS2, ABCB7, ABCD1, ABHD12, ACO2, ACOX1, ADAR, ADAT3, ADD3, ADGRG1, ADPRS, AFG3L2, AGA, AGTPBP1, AHI1, AIMP1, AIMP2, ALDH18A1, ALDH3A2, ALG6, ALS2, AMACR, AMPD2, ANO10, AP4B1, AP4E1, AP4M1, AP4S1, AP5Z1, APTX, ARG1, ARL13B, ARL6IP1, ARSA, ARSI, ARX, ASPA, ATCAY, ATL1, ATM, ATN1, ATP13A2, ATP1A1, ATP1A3, ATP2B3, ATP7B, ATP8A2, ATXN1, ATXN10, ATXN2, ATXN3, ATXN7, AUH, B4GALNT1, B9D1, BCAP31, BCS1L, BICD2, BOLA3, BSCL2, BTD, CA8, CACNA1A, CACNA1G, CACNB4, CAMTA1, CAPN1, CARS2, CAV1, CBS, CC2D2A, CCDC88C, CCT5, CEP290, CEP41, CHMP2B, CHP1, CLCN2, CLN5, CLN6, CLN8, COA8, COASY, COL18A1, COL4A1, COL4A2, COQ2, COQ4, COQ8A, COX10, COX15, COX20, COX6B1, CP, CPLANE1, CPT1C, CRAT, CSF1R, CSTB, CTC1, CTSD, CWF19L1, CYP27A1, CYP2U1, CYP7B1, D2HGDH, DARS1, DARS2, DDHD1, DDHD2, DLAT, DLD, DNAJC19, DNAJC3, DNAJC5, DNMT1, DSTYK, EARS2, EEF2, EIF2B1, EIF2B2, EIF2B3, EIF2B4, EIF2B5, ELOVL4, ELOVL5, ENTPD1, EPM2A, EPRS1, ERCC2, ERCC3, ERCC4, ERCC6, ERCC8, ERLIN1, ERLIN2, EXOSC3, FA2H, FARS2, FGF14, FKRP, FKTN, FLVCR1, FMR1, FOLR1, FOXRED1, FUCA1, FXN, GAD1, GALC, GALT, GAN, GBA1, GBA2, GBE1, GCDH, GCH1, GDAP2, GEMIN4, GFAP, GFM1, GJA1, GJB1, GJC2, GLA, GLB1, GLRX5, GM2A, GMPPB, GOSR2, GRID2, GRM1, GRN, GTF2H5, HEPACAM, HEXA, HEXB, HIKESHI, HMGCL, HPDL, HPRT1, HSD17B4, HSPD1, HTRA1, HYCC1, IBA57, IFIH1, INPP5E, INTS8, IRF2BPL, ISCA1, ISCA2, ITPR1, IVD, KANK1, KARS1, KCNA1, KCNA2, KCNC1, KCNC3, KCND3, KCNJ10, KCNT1, KIDINS220, KIF1A, KIF1C, KIF5A, KLC2, L2HGDH, LAMA1, LAMA2, LARGE1, LIPT2, LMNB1, LRPPRC, LYRM7, LYST, MAG, MAN2B1, MANBA, MARS1, MARS2, MCOLN1, MFN2, MFSD8, MKS1, MLC1, MME, MMUT, MPLKIP, MPV17, MRE11, MSTO1, MT-ATP6, MT-CO1, MT-CO3, MT-CYB, MT-ND1, MT-ND2, MT-ND3, MT-ND4, MT-ND4L, MT-ND5, MT-ND6, MTFMT, MTHFR, MTHFS, MTPAP, MTTP, NACC1, NADK2, NARS2, NAXE, NDUFA1, NDUFA10, NDUFA12, NDUFA2, NDUFA9, NDUFAF2, NDUFAF5, NDUFAF6, NDUFS1, NDUFS2, NDUFS3, NDUFS4, NDUFS7, NDUFS8, NDUFV1, NEU1, NFU1, NHLRC1, NIPA1, NKX6-2, NOP56, NOTCH1, NOTCH3, NPC1, NPC2, NPHP1, NT5C2, NUBPL, OCRL, OPA1, OPA3, OSGEP, PAH, PANK2, PC, PCCA, PCCB, PCNA, PDCD1, PDHA1, PDHB, PDHX, PDP1, PDSS1, PDSS2, PDYN, PET100, PEX1, PEX10, PEX12, PEX16, PEX19, PEX2, PEX3, PEX5, PEX6, PEX7, PGAP1, PHGDH, PHYH, PIGG, PIK3R5, PLA2G6, PLAA, PLEKHG2, PLEKHG4, PLP1, PMM2, PMPCA, PMPCB, PNKP, PNPLA6, POLG, POLR1C, POLR3A, POLR3B, POLR3K, POMGNT1, POMT1, POMT2, PPP1R15B, PPP2R2B, PPT1, PQBP1, PRF1, PRICKLE1, PRKCG, PRPS1, PSAP, PTRH2, PTS, PUM1, PYCR2, RAB11B, RAB3GAP1, RAB3GAP2, RARS1, RARS2, REEP1, REEP2, RNASEH2A, RNASEH2B, RNASEH2C, RNASET2, RNF113A, RNF168, RNF170, RNF213, RNF216, RORA, RPGRIP1L, RTN2, RUBCN, SACS, SAMD9L, SAMHD1, SCN2A, SCO2, SCP2, SCYL1, SDHA, SDHAF1, SERAC1, SETX, SIL1, SLC13A5, SLC16A2, SLC17A5, SLC19A3, SLC1A3, SLC1A4, SLC25A12, SLC25A15, SLC25A46, SLC2A1, SLC33A1, SLC52A2, SLC6A19, SLC9A1, SMPD1, SNX14, SOD1, SOX10, SPART, SPAST, SPG11, SPG21, SPG7, SPR, SPTAN1, SPTBN2, SQSTM1, STN1, STUB1, STX11, STXBP1, STXBP2, SUCLA2, SUFU, SUMF1, SURF1, SYNE1, SYT14, TACO1, TARDBP, TBCD, TBCK, TBP, TDP1, TDP2, TECPR2, TFG, TGM6, TH, THG1L, TMEM106B, TMEM216, TMEM237, TMEM240, TMEM67, TMEM70, TPP1, TRAPPC11, TRAPPC9, TREM2, TREX1, TRPC3, TSC2, TSEN2, TSEN54, TSFM, TTBK2, TTC19, TTPA, TUBB4A, TUFM, TWNK, TYMP, TYROBP, UBA5, UBAP1, UBTF, UCHL1, UFC1, UFM1, UNC13D, VAMP1, VARS2, VLDLR, VPS11, VPS13D, VPS37A, VRK1, VWA3B, WARS2, WASHC5, WDR45, WDR45B, WDR48, WDR73, WDR81, WFS1, WWOX, XPA, ZFR, ZFYVE26, ZFYVE27
Column: sj-docx-1-mso-10.1177_20552173241263491.docx-0-Gene

Paper: PMC11273569
